Source: Rummagene, which extracts columns of genes from supplementary tables. Genes are given as human symbols even where the study used another organism, and not in the table's order.

Genes (6): TNF, MYD88, IFNG, F2, IL1B, KLF6
Column: nanomaterials-14-00429.nxml-Table_5-500_nm

Paper: PMC10935329
